Gene lists read by software from the paper's tables and supplementary files (Rummagene). Names were converted to human gene symbols, whatever the organism studied; row order is not kept.

Genes (28): ANXA3, BCL2, CCL2, CCR2, CCR3, CD80, CDH1, CDH12, CLEC1A, CXCR2, CXCR4, GATA3, IGSF6, IL4, IL7R, IRF1, ITGA2, ITGB1, ITK, LIFR, MAP2K5, MPO, NFATC2IP, NFATC3, PTGS2, SLAMF1, TNFRSF10C, TNFRSF11B
Column: 1471-2164-11-513.nxml--Unnamed_1
Caption: BF/S+L/Ep significantly inhibited (more than threefold decrease in expression ratio) several inflammation response genes (GATA**3**)  Genes down regulated ≥3-fold by BF/S+L/Ep or cyotpiloyne at 12 hoursGene SymbolIL4IRF1TNFRSF11BTNFRSF10CCDH1CDH12CCR2CCR3CCBP2ITGA2ITGB1CCL2CXCR4CD80GATA3IL7RIL8RBITKLIFRNFATC3MAP2K5PTGS2SLAMF1IGSF6NFATC2IPANXA3BCL2MPOC1orf61CLEC1A

Paper: PMC2997007
